Source: Rummagene, which extracts columns of genes from supplementary tables. Genes are given as human symbols even where the study used another organism, and not in the table's order.

Genes (4): CLK2, PACSIN3, SUGP2, DNAJC15
Column: 41420_2025_2773_MOESM1_ESM.pdf-168-FRP1_SARP2

Paper: PMC12559216
